Paper: PMC7025701
Source: Rummagene, which extracts columns of genes from supplementary tables. Genes are given as human symbols even where the study used another organism, and not in the table's order.

Column: peerj-08-8596-s001.docx-1-Gene; peerj-08-8596-s004.docx-0-Gene
Caption: (WGS) and whole-exome sequencing (WES) were both conducted in 10 patients, respectively (Fig. 1, **Data S1**)  Supplemental data  Click here for additional data file
Genes (24): ADAMTSL4, ADAMTS18, ADAMTS12, ADAMTS20, ADAMTS19, ADAMTS3, ADAMTS1, ADAMTS2, ADAMTS5, ADAMTSL1, ADAMTS13, ADAMTS7, ADAMTS17, ADAMTS6, ADAMTS4, ADAMTS15, ADAMTS9, ADAMTSL5, ADAMTSL3, ADAMTSL2, ADAMTS14, ADAMTS10, ADAMTS8, ADAMTS16
